Paper: PMC12049530
Source: Rummagene, which extracts columns of genes from supplementary tables. Genes are given as human symbols even where the study used another organism, and not in the table's order.

Column: 41598_2025_96985_MOESM1_ESM.pdf-0-SUCLA2
Genes (45): AMIGO2, ANKRA2, APPL2, ARHGEF3, ATF1, BIRC6, BMI1, CBLL1, CD81, CHIC2, CPOX, CRNKL1, DDHD2, DDIT4, EXOC1, FLVCR1, GLUD1, GPX3, HDHD2, KLRC1, METTL21A, MRFAP1L1, MS4A1, MSL2, OTUD6B, PPP1R15B, PRNP, PTGER2, RAP2C, SCAF8, SEC23A, SLC25A43, SLC25A46, SLC39A10, SMNDC1, STAM, TCEAL8, TCF12, TSPYL4, UAP1, WDSUB1, ZBTB11, ZBTB41, ZNF140, ZNF600

Column: 41598_2025_96985_MOESM1_ESM.pdf-1-MBTD1
Genes (5): AIMP1, CMPK1, GLCE, HLA-B, TTC13

Column: 41598_2025_96985_MOESM1_ESM.pdf-2-KCNS3
Genes (39): BATF, BNIP3L, C3, CCL21, CFB, CRYGC, CST6, DOHH, DUSP15, EBF4, ELOB, ELOF1, FGF21, GBX2, HACD1, IGFBP2, KCNC2, KCNF1, LGALS3, LIMS2, NOTUM, NYX, PARD6A, PDE1B, PRDX2, PTPRU, RHCG, ROMO1, RPL41, RPS21, RSPH1, SHISA4, SRPK3, STAC3, TCAP, TFR2, TMEM86B, YY1AP1, ZG16B

Column: 41598_2025_96985_MOESM1_ESM.pdf-3-ROMO1
Genes (22): ATR, BMI1, BNIP3L, CDK2AP1, CEBPB, CTNNAL1, CXCR2, DDIT4, DUSP6, FGF21, FOS, LGALS3, MAST1, MDK, MYBL2, NEK4, PRMT6, PURB, RELA, SIAH1, SOD2, TOPBP1
